Paper: PMC6413717
Source: Rummagene, which extracts columns of genes from supplementary tables. Genes are given as human symbols even where the study used another organism, and not in the table's order.

Column: fimmu-10-00077.nxml--Gene
Caption: Whole exome gene sequencing with targeted analysis of 362 PID genes (**Table 1**)  Rare genomic variants identified by whole exome sequencing (WES) and targeted analysis of Primary Immune Deficiency genes in the mother with disseminated ToxoplasmosisFLGIL12RB2TTC7ATFRCTLR10SPINK5ERBB2IPPIK3R1TRAF3IP2TNFAIP3PGM3VPS13BNOD2PLCG2STAT3TYK2
Genes (16): ERBIN, FLG, IL12RB2, NOD2, PGM3, PIK3R1, PLCG2, SPINK5, STAT3, TFRC, TLR10, TNFAIP3, TRAF3IP2, TTC7A, TYK2, VPS13B
